Gene lists read by software from the paper's tables and supplementary files (Rummagene). Names were converted to human gene symbols, whatever the organism studied; row order is not kept.

Genes (27): ALK, CSK, DDR2, EPHA2, EPHA5, ERBB4, FES, FGFR1, FGFR3, FLT1, FYN, IGF1R, INSR, INSRR, JAK2, MST1R, MUSK, NTRK2, PTK2, PTK7, RET, ROR1, ROS1, RYK, TEC, TNK2, ZAP70
Column: ijms-19-00934.nxml--Protein_Accession
Caption: humans as well as the protein sequence identities of kinase domains is shown in **Table 2**  Orthology of silkworm and human TKs with names, protein accession numbers, and sequence identity of kinase domainsXP_021203756.1ALKDDR2ERBB4EPHA5EPHA2FGFR3FGFR1RONMUSKPTK7RETROR1ROS1RYKNTRK2VEGFR1XP_012551486.1ACK1CSKFAKFESINSRINSRRIGF1RJAK2FYNZAP70TEC

Paper: PMC5979338
